Paper: PMC3760163
Source: Rummagene, which extracts columns of genes from supplementary tables. Genes are given as human symbols even where the study used another organism, and not in the table's order.

Column: v1.xml-Table_1-Unnamed_3
Genes (10): ABCA4 MAFB VAX1 TP63 BMP4 TGFA FOXE1 NOG CRISPLD2 IRF6
